Source: Rummagene, which extracts columns of genes from supplementary tables. Genes are given as human symbols even where the study used another organism, and not in the table's order.

Genes (11): GAPDH, GPX4, GSTM1, GSTT1, GSTM2, SLC7A11, LCN2, ACSL4, FTH1, GSTA4, HAVCR1
Column: fimmu-15-1457230.nxml-Table_1-Gene

Paper: PMC11461197
